Gene lists read by software from the paper's tables and supplementary files (Rummagene). Names were converted to human gene symbols, whatever the organism studied; row order is not kept.

Genes (14): TACC3, SOAT1, ITGAM, TGFBR3, CPA3, MTUS1, LRRN3, ALOX15, MPZL1, EPAS1, MNDA, NDRG2, CYBRD1, PRKCD
Column: 12931_2025_Article_3219.nxml-Table_2-Gene; 12931_2025_3219_MOESM2_ESM.xlsx-Table_S6-Unnamed_3

Genes (1595): SOCS2, TNFAIP3, TPBG, MYH7, P2RX5, NUP62, SGPL1, RNF170, PRAF2, COL10A1, TTLL7, TACC3, QPCT, HSDL2, CHEK1, CA3, SFTPC, CEP170, CUL4B, CLNS1A, BUB1, CEP290, BYSL, ADRA2A, DEPP1, ITGA8, ZFPM2, GALNT3, DAAM2, PHACTR4, LIG1, NMD3, POLD2, CDH19, SERPINA1, CSF3R, FBXL2, CRIPT, HOOK2, ZWILCH, DBN1, NR3C2, SRD5A1, NCBP1, RRM2, ARHGEF3, KLHL3, GPM6A, KLHL12, AK5, SPATS2, CYP4B1, GADD45B, KIF20A, INHBB, RAP1GDS1, CREB5, MYG1, CCT2, KCTD12, LIPE, KRT7, HEBP2, FOSB, ALDOA, NCSTN, AKT1, CCT3, TIMP2, CCL14, KIF4A, FADD, MINDY2, GEM, CTSF, RBBP5, DYRK4, PKP2, PFN1, SLC2A1, ETS2, FOS, TUBB1, CALCRL, DKK1, FRZB, ARMCX2, DPP3, DDB2, PLK1, LILRA2, ASPHD1, MYL3, PRELP, FCMR, DERL2, SEMA6C, HMMR, SLC10A3, SLCO2A1, LSR, PSMC4, XPOT, PLAGL1, RAMP3, SOX14, PTS, FBP1, CEP192, ADCYAP1, GIMAP4, COX7A1, GPR143, HOXA4, AP3S1, ABCA6, PMCH, COPS7B, HMG20A, GHR, PPP1R12A, HBEGF, CAPG, PHKG1, KNTC1, RPGR, AGPAT5, MXRA5, TIPRL, SLC39A6, PIAS3, FAM107A, PRKCI, CASQ2, KCNK3, G0S2, SLC36A1, FZD6, SRF, ANKRD11, GMPS, DNAJC9, JCHAIN, JUND, AHNAK, AADAC, PIGN, MYCBP2, MRM2, NTRK2, NCF2, TFF3, MYO5C, NME1-NME2, MRPL42, TP53, EVC, CASP6, ADGRG6, CALU, MRPS17, CFD, TNFSF10, SLC7A10, EMP1, HACD3, NME1, REM1, PPP1R15A, DVL3, RNF113A, NMU, ACACB, NSUN5, UPK1B, MGAM, IARS2, CYP11B2, NAP1L3, NFKBIA, GBP2, S100B, LRRC2, MPDZ, GPC3, NR1H3, HSD3B1, PLPP2, EMP2, LTBR, E2F8, LYPD1, KIAA0513, MRPL3, ITPR2, ENTPD7, ICAM1, EDN1, DSG2, CPB2, HEY1, ACSL1, PFKP, KRT15, TNFRSF1B, WDR46, SLC11A1, TEK, CIRBP, KMT5A, EVI2B, PSPH, CLEC2B, GOLPH3L, ADNP, SEC24D, GALNS, NME4, EGR2, TOP2A, SRPX, KCTD3, MCFD2, ANPEP, FASN, ZWINT, COL1A1, CENPE, CISH, MST1R, MEA1, CKMT2, APOBEC3B, USP39, BCAT1, FNDC3B, SQLE, PGGHG, NFE2, VEGFD, CBX1, FEN1, PMP22, LMO2, HYOU1, JAM3, ULBP2, EZH2, RUVBL1, TIA1, PHLDA1, EGR1, TUBB2B, CST5, TPI1, LEP, HGS, TMC5, CCL8, CA4, CX3CL1, EIF4G3, STX1A, MCM4, ABLIM3, NRN1, KCNJ2, RPN1, ASNS, SNN, CCL18, S100A8, RNASE1, AURKB, DTL, CSF3, CBR1, FOXJ1, RCN2, NHERF1, AUP1, UBE2S, MALL, GPI, UNC13B, GABARAPL1, ENTR1, GTF2IRD1, CHPF, SEZ6L2, SMARCAL1, TRIB1, SELENOP, LHX6, DPYS, MMD, S100A9, PTPRF, SNF8, TCIM, CAVIN2, DEFA4, FST, GPR37, PTTG1, ODAD2, FZD2, SAMD9, MPZL1, GPC4, CMAS, TMPRSS3, ALDH4A1, CETN2, CALML4, SLC29A1, PDE2A, SRGAP2, MGST2, PLP2, STIL, DUSP14, GJA4, MAP3K8, PTOV1, MARCO, CCDC68, COPS2, SERPINF2, ANXA3, SCN7A, ALDH1A2, MTMR2, FZD4, PSMD2, PRC1, WDR12, HYAL1, CD1C, DEFA1, CHCHD3, BMP5, IQSEC1, SCD5, DEGS1, ARG1, SKIL, TSPAN12, SH3GL1, KIF11, CCDC69, SERPINH1, KCNJ8, SFRP1, MYL2, MAGED1, PRR3, ACVR1, MSX1, TREM2, TNNI2, CD48, SPP1, TSPAN13, CEBPD, COPE, CNIH4, INSIG1, PON3, SLC22A3, IDI1, ADRB2, FN1, PCOLCE2, TMED2, HBB, GPR137B, PSAT1, KL, TEX2, MFAP4, FHL2, NRAS, FABP4, IER3, GPR171, MLPH, ARID5B, HRAS, FGF9, TRIM5, MARK1, WDR4, GAPDH, MELK, ATP6V1A, SCARA3, FHL1, P4HB, RBM17, COMMD9, IRAK3, PGC, CCT7, TTK, FCN1, CDA, ABCA3, CDR2, H2AC8, ATP6V1H, SOAT1, ADAMTS1, PRKDC, NDEL1, S100P, ID1, MCM7, CKS2, CXCL14, BIRC5, HPRT1, GSR, KLF15, FXYD6, KCNN4, TINAGL1, LMAN2L, SLC25A13, CCNB2, COBLL1, ZC3HAV1, MYBPC1, TGFBI, CXCL1, ADAM8, PPM1H, RHOBTB3, CLSTN3, LILRA3, RASIP1, FKBP4, TGM1, CEP55, SF3A2, CEACAM8, ALPL, PFAS, PRRX1, PSMD14, TRIM32, LILRA5, PAICS, TMED7, HSD11B1, CRYGB, PAK1IP1, ICAM4, ABCB1, VRK1, FMO3, ROM1, AQP3, TMEM47, ZNF334, TCF21, PIMREG, SPTBN1, KLKB1, TTN, CXCL12, ADGRB3, CAD, SLK, P3H2, EFEMP1, SORBS1, ACADS, TUBB3, KIF23, IL3RA, MET, ANAPC1, H2BC9, DYRK3, IMPA2, ADAM9, MYO1D, SCRIB, SNAI1, AQP9, SLA, OLFML2A, PRPF19, MYOZ1, ACTN1, DCTN4, MICAL2, PDCD6, LOX, VNN2, PAK1, MYOT, SLC2A5, GMPR, NR4A1, SHC1, NDST1, SNX15, DACH1, ADM, MTDH, ADH1A, CTSS, SV2B, PBK, TFAP2C, SYNPO2L, TNNC2, CCL23, ZFP36, VIP, STMN3, CDH11, ACTR3, UBL4A, MB, CDH5, SOX11, RSAD2, AKAP12, PAM, PLA2G12A, WNT4, FCGRT, SLC6A14, TPSAB1, H2AC6, ATF2, MMP25, NFIL3, FGG, LAPTM4B, NINJ2, STOM, LYZ, ANG, FXYD1, SELL, DLG1, EFHD1, C5AR1, PDE4B, RGS2, BLMH, COL21A1, ECM2, SHMT2, ANXA2, PRPF4, HOXB2, INSIG2, SNX24, PGM3, SERPINE1, IL18RAP, H1-2, KDELR2, RNF122, SCG2, TMEM106B, CHRNA10, ZNF532, RECK, MDK, CXCL3, IRAK1, SERPINA3, G6PC3, MPI, ZNRD2, MMP11, COL3A1, PLEKHA1, HEYL, ETFB, TMT1A, FOLR1, CAV2, SHTN1, GNG11, LAMA2, RRM1, RNF4, SUSD4, TRIP13, CEBPA, FUT8, ANXA4, MAP1LC3C, FBLN1, SGCE, CD55, SUMO3, VWF, ADGRA2, AMMECR1, TNMD, PRMT5, TPX2, MLYCD, PLS3, SELP, ERO1A, PLEK2, WFS1, KRT5, MAPK10, MMP19, TXNIP, COPA, FPR1, TXNRD1, ITM2A, SMARCA4, BAD, COQ9, ADRB1, TNFRSF10D, CKAP4, AKR1C2, TK1, EPAS1, PDIA2, PADI4, GPC1, MGAT4C, SIL1, PAEP, MLLT11, MS4A2, MRPL17, SETD4, TCF4, RRAS2, CLEC1A, SPARCL1, TLL1, CCNL1, SFTPA1, GPM6B, SAMSN1, DAP, KCNK1, SPANXA1, PDE4D, ROR2, TNNC1, COMMD10, RUNX3, CENPA, IGFBP2, HS3ST2, CYBRD1, LGALS2, PRSS8, TSPAN3, BMP2K, RAB25, NDUFA8, NDRG4, AQP7, SLAMF8, TRAM1, TSPAN8, GATAD2A, GPD1L, TNFSF14, ANK2, MGP, VIPR1, ARMCX3, KIF2C, PNMA2, FGL2, DNMT1, GPX3, CYB5A, HACD1, LRRN3, MS4A3, SARS2, SCNN1B, GIMAP6, HSPB6, SEMA3C, NOTCH1, MGAT4B, BET1, MTIF2, ALDH2, ARHGAP15, HS2ST1, TSC22D1, CCL21, DOK5, ROBO4, APOD, RAPGEF3, SCEL, ALOX15, RPL39L, SGCG, KIF13B, TIMP4, SLC2A4RG, PMP2, APOL3, CLCF1, OMD, BCL6, AGPAT2, SLIT2, CLDN8, LMAN1, TTC13, PIK3CD, DSP, PLOD2, PCDH17, EPRS1, MCCC1, ARHGEF15, SEC61A2, FDPS, AKR1C3, CFAP70, FCN3, POGK, HOXA5, TPM4, MAD2L1, COL11A1, NES, CDC20, PHACTR1, CAPN3, KLHL25, MT1M, CA2, BSG, IREB2, NUP155, CST6, LACTB2, RPL26L1, PPARG, NELL2, AVEN, ABCC1, ID3, RAI2, RAD51AP1, PLAC8, CACNA2D2, ZBTB16, LGALS8, HBG1, CD248, PPP1R14B, CES1, EMCN, DUSP2, OGFRL1, DUSP1, TREM1, THBS3, DNAJC10, GYPE, PGLS, C6, IER2, BNC1, TSC22D3, PIK3R3, H2BC5, PPIF, MDFIC, P2RY14, KIF14, CPA3, ADH1B, ASPA, SSTR1, GNA13, NAALAD2, S100A4, ALG3, C5, CAPN11, IMP4, MCM5, LAMA5, DAP3, YEATS2, ITPKB, AGR2, PSMB8, FSTL3, SORL1, NLGN4Y, E2F6, CYP4F12, GPT, CDK4, PPP2R5A, C1orf116, LAS1L, ITM2C, STYXL1, QTRT2, HEG1, ADIPOQ, SNAPC5, SERPING1, ATP10D, CCL19, CSTA, PECAM1, BSCL2, ART3, IMPA1, TPRKB, SFTPB, IL1B, BUB1B, STAT1, CLIC4, PLXDC2, MAPKAPK5, SORT1, TUBB, BMP2, ARHGEF6, NR4A2, TOPBP1, TESC, PHTF2, CD200, ABHD6, COL6A1, LAMC3, CRLF1, TPD52L2, CD52, TACSTD2, TTLL1, SF3B2, CLEC4E, HLF, NCALD, DNASE1L3, TSPAN7, USP36, MRC1, DUSP4, SLC38A6, DCN, LHCGR, SIDT2, CYC1, CDCA3, KIF25, PRKCD, TCFL5, E2F5, CENPF, AKR1A1, MANSC1, SCD, H2BC12, CTSB, NFIB, REXO4, BANK1, MEIS2, RAVER2, SOCS3, YIPF5, IL10RB, LFNG, ADCY6, TESK2, OSMR, CCNL2, GYG2, PTPRB, DNAJC3, KPNA2, LCN2, ATP1A2, FBLN2, PCK1, TNS3, WDR59, HPS5, TP53I3, MRPS11, STX11, ZNF331, POSTN, BOP1, ADRA1B, FSCN1, CDK7, AZGP1, CHAF1B, EDIL3, KBTBD11, ITGB4, ABLIM1, KIAA0040, SNRPD2, COL5A2, CCL16, LIN7B, PTPN14, CD302, KDELR3, GEMIN6, MEOX1, GALNT12, AHCY, S100A12, CAMK2N1, KRT14, FAF1, NR4A3, ARID5A, TARS1, FMO2, HCFC1R1, RTP4, ACADL, UROS, SIAH2, MAN1A1, SPINK5, TAC1, LDB2, NLK, KRT18, CA9, PHF10, CCN4, NEK7, PELI2, SLCO4A1, IL4R, SLC19A3, AGER, ROR1, PDIA4, FCER1A, PNPLA2, CDC50B, HEATR1, PHKG2, GSN, TEAD4, UTP14A, NCF1, TNNT3, APOLD1, PGM5, MKNK2, LDHA, KIT, ITGBL1, PTPRC, ADIPOR2, ALDOC, SLC12A8, EPHX1, CNTFR, ATF4, CEACAM6, STEAP3, PPM1F, POGLUT2, PPP1R16B, LY6E, KLF2, TMEM100, BDNF, IL11RA, HSPB2, MYL1, ZNF426, MYH2, CTSG, EDNRB, AOPEP, DDX41, SLC16A1, MMRN1, EIF4EBP1, TBX3, LAMA4, HS3ST3A1, CYP26A1, CPSF1, MYO1F, CDCA8, NXF1, SEC61A1, GMPR2, RFC4, CDH3, MCM2, A2M, COL1A2, FANCF, CEACAM1, ADAMTS9, CBFA2T3, BMP4, PUS1, ISYNA1, CD83, SERPINI1, SNTA1, EMID1, THBD, ALDH6A1, DRAP1, DONSON, BACE2, BTG1, PPAT, KRT19, FBLN5, DECR1, CCL13, GATAD1, SCN4A, KIF18A, CAND1, TFPI, SPAG5, RELN, CDC42SE1, H1-3, ANGPTL2, ADAM10, TFAP2A, COL8A2, LCP1, IL6, RPS6KA2, VPS37B, PIK3R1, APOE, FCGBP, COL5A1, MYOM1, CST7, PNRC1, HIGD1B, KCNJ15, TUBGCP3, TACC2, ABCA8, KRT8, C1QBP, GLRX, RFWD3, PTGDS, MORF4L2, SCCPDH, ABCC4, UCHL1, LGALS3BP, TTC4, CHPT1, MAOB, CD69, CAV1, MXD1, BAALC, TNS2, SH3BP5, FZD10, CD34, NRGN, PRX, UGCG, FIP1L1, MRC2, PTGER4, MYO1E, BORCS6, CCN5, SELENBP1, ABI2, WIF1, LDLR, DDA1, ALDH1L1, TF, CSRP2, IRAG2, NR0B2, LSM4, EGR3, CDKN1C, GALNT7, CLDN5, SLC25A20, GNPDA1, C5orf15, LRRC61, FANCG, SOX18, HCRTR2, DPT, CP, KIF15, ACP5, MAPK9, MAP4K4, ARFIP2, RHBDF2, NRIP2, RRAGD, FKBP10, APEH, AOC3, CLEC4A, PLP1, COMP, PHF11, GSTA4, MYCT1, PELI1, ACSL5, MARCKS, MPHOSPH9, YARS2, E2F3, ACAT1, GSTM3, SCRN1, EFNA4, OPHN1, TUBG1, POLA2, COIL, UBE2M, TMEM106C, SPRY1, HAMP, PLCL2, LEPR, APOBEC3A, GAL3ST4, OSBPL3, FGR, FOXM1, KEAP1, CRIM1, SERPINB2, C1orf115, PCNA, ZGPAT, OXTR, PLA2G1B, XYLT2, AKR1C1, LMO3, ABHD5, DUS4L, MFGE8, CPE, ARRB1, GSDME, PPP4R2, MTUS1, BASP1, ADD3, ADGRG3, EFS, ENPEP, ANGPT2, TRIM37, KLF4, NNT, RND1, CEP76, CHL1, ANGPTL4, CXCL2, SYT17, LHFPL6, ATF3, FHL5, GFPT2, DHCR7, SLC38A1, GNG7, LAMP3, HROB, RBP4, TCN2, PLK2, GART, FKBP11, NDRG2, PAWR, MSLN, ADCY7, PFKFB1, IRF8, TIPARP, PEMT, SOCS5, TFG, CCNA2, SPRY2, USP11, STK25, SIPA1L1, PLCL1, LOXL1, NR5A2, CLPP, CIDEC, FCGR3B, PZP, CSE1L, STARD8, GPR18, TCEA2, FZD5, C1orf54, SULF1, MCTS1, PRTN3, ATF6, AOX1, ACOT1, NOTCH4, ADAMTS3, SLC6A16, TKT, EIPR1, TNF, UBE2C, PPIB, CDK2AP1, SGCA, RNASE4, FAM53C, TIE1, FADS1, RPA3, RFC2, RASL12, F8, CDYL, TBX2, C7, ACTG2, PRCP, FUT1, TXNDC9, TENT5A, DDIT4, PCLAF, ENG, SERPINE2, CDKN1A, CIDEA, CDO1, MFAP2, COL4A5, TACC1, CPA4, TLR7, MAT2A, GFUS, TNFRSF12A, SRPRA, PRKCH, SLC35A5, CYSLTR1, MEST, DNAH17, CRABP2, POLR3D, LST1, FBXO2, TBCE, PIGA, PALLD, STAM, PTGS2, CDK5, MRPL35, IL1R2, ISOC2, SMYD3, PPARGC1A, CBX7, GPR65, MANEA, DPEP2, ASCC3, ZNF529, FGD6, HP, CMKLR2, AQP4, NRAP, DNAJA4, RASSF4, H2BC12L, B4GALT4, PLN, GPS1, MPV17, THBS4, ENTPD3, NVL, PFKFB3, RGS5, FAP, TBC1D4, CLEC3B, LRRC1, GMNN, GFPT1, THBS2, FKBP14, CDCP1, CAT, SASH1, ADGRG1, CCL2, GOLT1B, SLC22A5, CCND2, WASF3, RHEB, WDR41, CSN1S1, PAFAH1B3, EXOSC5, CLDN18, TYMS, PABPC1, PEX13, TREML2, DUSP26, POLD1, MAP1B, GSTM5, ICAM3, PDK4, C1GALT1, ATP1B3, RPE, INPP1, ANTXR1, TNFSF4, ARMC1, SNX5, CRISPLD2, PAQR4, NUSAP1, NME3, HDGF, JPT1, SPON1, FDXR, TDO2, BBS4, RAB23, GPHN, EGFL7, PGLYRP1, GALE, IRF2, DFFB, RAI14, RGS1, IRF1, PPP1R3C, KHDC4, NIP7, SELE, SH2D3C, CYP4F3, XPO1, MNDA, TRIM28, WNT2B, RETN, ENPP2, SNRK, BPNT2, SOX17, ITIH5, PLK4, SEC23A, MYH11, SKP2, NEK2, TMOD3, ALDH1A1, SPIN1, CNOT7, CKM, PFN2, LRRC8D, SNX17, MYL11, ERCC3, CAMP, ECHDC3, FIRRM, FFAR2, NPC1, GMFG, ANXA8, NCF4, H4C8, SOX4, F10, GLUL, BTG2, SHB, C4BPB, RASSF2, MSH6, GGH, LITAF, NEDD9, ZNF10, GSTM2, RUVBL2, CLIC3, UBL3, HDC, LMOD1, MEF2C, HBD, S100A14, ADGRE3, TGFBR3, SLC4A2, TGFBR2, CLIC5, CBS, OIP5, CNN1, MAFF, MAOA, AP3D1, MEIS1, EPHB2, CLC, SMAP1, ZNF652, MRPS15, PDZRN3, RHEX, JAM2, MAGED4, OR52A1, NIF3L1, EIF2AK1, RPS27L, MEFV, PTTG1IP, KLHL21, PLA2G4C, ALOX5AP, GALNT10, SLC29A2, PDE3B, ICAM2, INPP5A, CKS1B, GPD1, PMM2, SLN, ZNF185, CD79B, RUSF1, DUSP5, ZNF623, PPIH, PYCARD, ZNF23, L1CAM, VAX2, SLC9D1, PPBP, ATAD2, ADGRF5, MOCOS, INHBA, TWSG1, MCAM, NFE2L3, S100A10, TNS1, SERPINF1, JAG1, CRYAB, AP2M1, F3, LTB, DLC1, ANGPT1, IL18, PLA1A, ACVRL1, PF4V1, CPOX, CLK2, EBF2, ENO1, LILRB3, ATP13A1, TBC1D2, LMCD1, YEATS4, MYOC, RGN, MRPL58, PLPP3, IGFBP3, NUP93, ACTL6A, CD36, LPL, PLVAP, FBN2, LRRC42, SCGB1A1, LMNB2, ITGAM, SERPINA5, APOBEC2, P4HA1, PRSS23, HBA1, CDH2, LGALS3, WFDC1, SEMA3G, HLA-DRB4, MCM6, HPR, ITGA3, NCK1, SOD3, AMPD1, TMPRSS2, HMGB3, TMEM14B, ASPM, RXRA, NADSYN1, SLC34A2, TM7SF3, CALB2, PKIG, AASDHPPT, CH25H, CCNB1, PTPN13, WWC1, RHBDF1, PTPRM, RACGAP1, TBCC, CDC73, F2R, SEMA6A, CXCR4, ECT2, SOSTDC1
Column: 12931_2025_3219_MOESM2_ESM.xlsx-Table_S1-Unnamed_1

Genes (6): CYBRD1, ITGAM, ALOX15, CPA3, SOAT1, PRKCD
Column: 12931_2025_3219_MOESM2_ESM.xlsx-Table_S5-Unnamed_8

Paper: PMC11995628
